Paper: PMC11943174
Gene lists read by software from the paper's tables and supplementary files (Rummagene). Names were converted to human gene symbols, whatever the organism studied; row order is not kept.

Column: jpm-15-00107.nxml-Table_2-Gene
Genes (6): TBP, BMAL1, CLOCK, PER2, PER1, RBBP7
